Paper: PMC13648094
Gene lists read by software from the paper's tables and supplementary files (Rummagene). Names were converted to human gene symbols, whatever the organism studied; row order is not kept.

Column: hp6c00011_si_003.xlsx-Excel_Table_S12-Unnamed_1
Genes (476): AASDHPPT, ABHD10, ABHD17B, ABHD5, ABI3, ADCY4, ADGRE3, ADGRG3, ADORA2A, AKT1S1, ALDH1A2, ALDH1B1, ALDH5A1, ALDOA, AMPD2, ANAPC15, ANXA11, AP2B1, AQP9, ARAP3, ARV1, ASL, ASNSD1, ATP6V0B, ATP6V1G1, B3GNT5, BASP1, BAZ1B, BCDIN3D, BCL2A1, BCL3, BECN1, BET1, BIN3, BTG2, BTNL8, C19orf12, C22orf39, C5AR1, C5orf22, CA14, CA4, CACNB4, CACNG6, CASP10, CASS4, CASTOR2, CBX4, CCDC102A, CCDC117, CCDC127, CCDC28B, CCL3, CCNJL, CCR3, CD160, CD99L2, CDK11A, CEBPB, CEBPD, CEP250, CFAP119, CHAMP1, CHMP2A, CHPT1, CHRNB1, CHST12, CKAP4, CLC, CLCN3, CLEC1A, CLEC7A, CLK3, CLN3, CMKLR1, CMTR2, CNBP, COTL1, CPQ, CS, CSNK1G2, CSRNP1, CTR9, CX3CR1, CXCL1, CXCL6, CXCL8, CXCR4, CYB5B, CYP4F12, CYP4F3, CYSTM1, DAAM2, DAPK1, DAPK2, DAZAP2, DBT, DCLRE1A, DDI2, DEGS2, DENND2D, DGAT1, DGAT2, DNAJB1, DNAJB12, DNAJC16, DNM2, DPEP3, DRC12, DSC2, DTX4, EEPD1, EGLN2, EGR2, EGR3, EIF3J, EIF4A1, ENPP5, ERAL1, ERF, ETNK1, EXOSC8, FABP6, FAHD1, FAM174A, FAM209A, FAM222B, FAM43A, FANCF, FARP1, FASLG, FASTKD1, FBRS, FBXO5, FCAR, FCRLB, FDXACB1, FEM1B, FPR1, FTL, G0S2, G6PD, GABARAPL1, GABPB2, GCA, GCLM, GCNT7, GDPD1, GGT1, GLUL, GNPNAT1, GPR18, GPX3, GSPT2, GTF2H3, GTF3C4, H2BC18, H3-3B, HACD3, HCAR2, HCAR3, HLTF, HLX, HMGB2, HSD17B11, HTT, ICAM1, IER3, IFI30, IGIP, IGSF23, IL1B, IL1R2, INTS2, IRF1, IRGQ, IRS2, JAG1, JDP2, JMJD6, JUNB, KAT5, KBTBD6, KCNJ15, KCNK7, KCTD11, KDM6B, KLF5, KLHL9, KLRD1, KLRK1, KRIT1, KRT23, KRTCAP2, LAPTM4A, LAPTM5, LDB1, LILRA4, LINGO3, LNPEP, LPAR5, LRCH3, LRCH4, LRR1, LY6G5B, MACIR, MAFK, MAGT1, MAP1LC3A, MAPK3, MBOAT7, MCM3, MCOLN1, MESD, METTL13, METTL18, MIEF1, MINPP1, MIS12, MLEC, MLF2, MME, MNT, MON1A, MRPL33, MRPL50, MRPS10, MRPS30, MSMO1, MTCH1, MTERF3, MTMR12, MXD1, MXI1, MYH11, NAA30, NADSYN1, NAMPT, NBAS, NCAPD2, NCF1, NCF2, NCF4, NDE1, NDUFV2, NFIL3, NFKB2, NFKBID, NFYB, NINJ1, NINJ2, NPHP4, NR1H2, NR6A1, NUDT19, NVL, NXF1, OR4F17, ORM1, ORMDL1, OSER1, OSM, OXA1L, PABPC1, PADI4, PAFAH2, PANX2, PCYOX1, PDE4B, PDLIM7, PELI1, PEX11A, PFKFB3, PGAM5, PGCKA1, PGK1, PGLYRP1, PHAX, PHOSPHO1, PI3, PILRA, PIM3, PINK1, PLAUR, PLCB2, PLEKHF1, PLK3, PLPPR2, PMAIP1, PNPLA2, POFUT4, POGLUT3, POLR1B, PPAT, PPCDC, PPIF, PPM1K, PRKACB, PROK2, PRR33, PSMD5, PTGS2, PTS, PURA, PYCR2, PYGB, RAB11FIP4, RAB18, RAB29, RAP1GAP, RDH11, RELA, RELL1, RELT, RETREG3, RFC1, RGL4, RGS1, RGS2, RHOB, RHOBTB2, RILPL2, RIOK2, RIOX1, RIPK3, RNF14, RNF19B, RNF8, ROPN1L, RPGRIP1, RPL7L1, RRP12, RTN4R, S100A8, S100A9, SAMTOR, SCARF1, SCOC, SDAD1, SDCBP, SERINC5, SERTAD3, SGK1, SGPP1, SH3KBP1, SIRPB1, SLC12A2, SLC15A3, SLC16A3, SLC19A1, SLC25A12, SLC26A2, SLC2A3, SLC43A1, SLC5A9, SLF2, SLFN5, SLPI, SLX4, SMARCAL1, SMYD4, SOCS3, SPG21, SPIN4, SPNS2, SRA1, SRGN, SRPRA, STK38, SYT2, TAF10, TCEANC, TES, TGM3, THEMIS2, TKT, TLE3, TM2D2, TMCC1, TMEM119, TMEM209, TMEM218, TMEM229B, TMUB2, TNFRSF12A, TNNI2, TP53INP2, TP53RK, TPST1, TREML2, TREML4, TRIB1, TRIM59, TRMO, TRMT5, TRPC4AP, TSLIG3A, TTC32, TUBG1, TYK2, UBALD2, UBXN2A, UCK2, UEVLD, UGDH, URGCP, USPL1, UTP11, UTP14C, UTP23, VANGL1, VEGFA, VKORC1L1, VNN2, VPS50, VSIR, WDCP, WDHD1, WDR20, WDR37, WDR44, WDR45B, WDR91, WHR1, WHRN, XBP1, XCL1, YIPF5, YRDC, ZBED8L, ZBTB2, ZBTB6, ZC3H12A, ZFAND2A, ZFP1, ZFP36, ZFP64, ZFP69, ZIK1, ZKSCAN5, ZMYM1, ZNF133, ZNF146, ZNF174, ZNF182, ZNF197, ZNF260, ZNF28, ZNF286A, ZNF329, ZNF347, ZNF404, ZNF426, ZNF430, ZNF443, ZNF470, ZNF544, ZNF566, ZNF575, ZNF585B, ZNF607, ZNF614, ZNF615, ZNF616, ZNF620, ZNF696, ZNF765, ZNF766, ZNF772, ZNF773, ZNF813, ZNF845, ZNF92, ZNRF1, ZSCAN26, ZSWIM8

Column: hp6c00011_si_003.xlsx-Excel_Table_S12-Unnamed_4
Genes (478): AASDHPPT, ABHD10, ABHD17B, ABHD5, ABI3, ADCY4, ADGRE3, ADGRG3, ADORA2A, AKT1S1, ALDH1A2, ALDH1B1, ALDH5A1, ALDOA, AMPD2, ANAPC15, ANXA11, AP2B1, AQP9, ARAP3, ARV1, ASL, ASNSD1, ATP6V0B, ATP6V1G1, B3GNT5, BASP1, BAZ1B, BCDIN3D, BCL2A1, BCL3, BECN1, BET1, BIN3, BTG2, BTNL8, C19orf12, C22orf39, C5AR1, C5orf22, CA14, CA4, CACNB4, CACNG6, CASP10, CASS4, CASTOR2, CBX4, CCDC102A, CCDC117, CCDC127, CCDC28B, CCL3, CCNJL, CCR3, CD160, CD99L2, CDK11A, CEBPB, CEBPD, CEP250, CFAP119, CHAMP1, CHMP2A, CHPT1, CHRNB1, CHST12, CKAP4, CLC, CLCN3, CLEC1A, CLEC7A, CLK3, CLN3, CMKLR1, CMTR2, CNBP, COTL1, CPQ, CS, CSNK1G2, CSRNP1, CTR9, CX3CR1, CXCL1, CXCL6, CXCL8, CXCR4, CYB5B, CYP4F12, CYP4F3, CYSTM1, DAAM2, DAPK1, DAPK2, DAZAP2, DBT, DCLRE1A, DDI2, DEGS2, DENND2D, DGAT1, DGAT2, DNAJB1, DNAJB12, DNAJC16, DNM2, DPEP3, DRC12, DSC2, DTX4, DUSP13B, EEPD1, EGLN2, EGR2, EGR3, EIF3J, EIF4A1, ENPP5, ERAL1, ERF, ETNK1, EXOSC8, FABP6, FAHD1, FAM174A, FAM209A, FAM222B, FAM43A, FANCF, FARP1, FASLG, FASTKD1, FBRS, FBXO5, FCAR, FCRLB, FDXACB1, FEM1B, FPR1, FTL, G0S2, G6PD, GABARAPL1, GABPB2, GCA, GCLM, GCNT7, GDPD1, GGT1, GLUL, GNPNAT1, GPR18, GPX3, GSPT2, GTF2H3, GTF3C4, H2BC18, H3-3B, HACD3, HCAR2, HCAR3, HLTF, HLX, HMGB2, HSD17B11, HTT, ICAM1, IER3, IFI30, IGIP, IGSF23, IL1B, IL1R2, INTS2, IRF1, IRGQ, IRS2, JAG1, JDP2, JMJD6, JUNB, KAT5, KBTBD6, KCNJ15, KCNK7, KCTD11, KDM6B, KLF5, KLHL27, KLHL9, KLRD1, KLRK1, KRIT1, KRT23, KRTCAP2, LAPTM4A, LAPTM5, LDB1, LILRA4, LINGO3, LNPEP, LOC128125822, LPAR5, LRCH3, LRCH4, LRR1, LY6G5B, MACIR, MAFK, MAGT1, MAP1LC3A, MAPK3, MBOAT7, MCM3, MCOLN1, MESD, METTL13, METTL18, MIEF1, MINPP1, MIS12, MLEC, MLF2, MME, MNT, MON1A, MRPL33, MRPL50, MRPS10, MRPS30, MSMO1, MTCH1, MTERF3, MTMR12, MXD1, MXI1, MYH11, NAA30, NADSYN1, NAMPT, NBAS, NCAPD2, NCF1, NCF2, NCF4, NDE1, NDUFV2, NFIL3, NFKB2, NFKBID, NFYB, NINJ1, NINJ2, NPHP4, NR1H2, NR6A1, NUDT19, NVL, NXF1, OR4F17, ORM1, ORMDL1, OSER1, OSM, OXA1L, PABPC1, PADI4, PAFAH2, PANX2, PCYOX1, PDE4B, PDLIM7, PELI1, PEX11A, PFKFB3, PGAM5, PGCKA1, PGK1, PGLYRP1, PHAX, PHOSPHO1, PI3, PILRA, PIM3, PINK1, PLAUR, PLCB2, PLEKHF1, PLK3, PLPPR2, PMAIP1, PNPLA2, POFUT4, POGLUT3, POLR1B, PPAT, PPCDC, PPIF, PPM1K, PRKACB, PROK2, PRR33, PSMD5, PTGS2, PTS, PURA, PYCR2, PYGB, RAB11FIP4, RAB18, RAB29, RAP1GAP, RDH11, RELA, RELL1, RELT, RETREG3, RFC1, RGL4, RGS1, RGS2, RHOB, RHOBTB2, RILPL2, RIOK2, RIOX1, RIPK3, RNF14, RNF19B, RNF8, ROPN1L, RPGRIP1, RPL7L1, RRP12, RTN4R, S100A8, S100A9, SAMTOR, SCARF1, SCOC, SDAD1, SDCBP, SERINC5, SERTAD3, SGK1, SGPP1, SH3KBP1, SIRPB1, SLC12A2, SLC15A3, SLC16A3, SLC19A1, SLC25A12, SLC26A2, SLC2A3, SLC43A1, SLC5A9, SLF2, SLFN5, SLPI, SLX4, SMARCAL1, SMYD4, SOCS3, SPG21, SPIN4, SPNS2, SRA1, SRGN, SRPRA, STK38, SYT2, TAF10, TCEANC, TES, TGM3, THEMIS2, TKT, TLE3, TM2D2, TMCC1, TMEM119, TMEM209, TMEM218, TMEM229B, TMUB2, TNFRSF12A, TNNI2, TP53INP2, TP53RK, TPST1, TREML2, TREML4, TRIB1, TRIM59, TRMO, TRMT5, TRPC4AP, TSLIG3A, TTC32, TUBG1, TYK2, UBALD2, UBXN2A, UCK2, UEVLD, UGDH, URGCP, USPL1, UTP11, UTP14C, UTP23, VANGL1, VEGFA, VKORC1L1, VNN2, VPS50, VSIR, WDCP, WDHD1, WDR20, WDR37, WDR44, WDR45B, WDR91, WHR1, WHRN, XBP1, XCL1, YIPF5, YRDC, ZBED8L, ZBTB2, ZBTB6, ZC3H12A, ZFAND2A, ZFP1, ZFP36, ZFP64, ZFP69, ZIK1, ZKSCAN5, ZMYM1, ZNF133, ZNF146, ZNF174, ZNF182, ZNF260, ZNF28, ZNF286A, ZNF329, ZNF347, ZNF404, ZNF426, ZNF430, ZNF443, ZNF470, ZNF544, ZNF566, ZNF575, ZNF585B, ZNF607, ZNF614, ZNF615, ZNF616, ZNF620, ZNF696, ZNF765, ZNF766, ZNF772, ZNF773, ZNF813, ZNF845, ZNF92, ZNRF1, ZSCAN26, ZSWIM8
